Paper: PMC12439397 (part 2 of 2)
Gene lists read by software from the paper's tables and supplementary files (Rummagene). Names were converted to human gene symbols, whatever the organism studied; row order is not kept.

Column: 13062_2025_691_MOESM5_ESM.xlsx-Dendritic_cells-gene
Genes (111): TRAK1, FOXP1, NSMCE2, AKAP13, AFF1, DENND1B, STK3, MACF1, ELMO1, PACSIN2, TENT2, DENND1A, HDAC9, WDFY4, SNX29, MRTFA, CMIP, CYTH1, MED13L, ABR, ACER3, PABPC1, CAMK1D, ATP2B1, SAT1, FLT3, ZNF609, TRIO, TNRC18, CCDC88A, JMJD1C, ETV6, KDM4C, STAG1, DOCK8, ATG7, ZBTB20, JAK2, CD74, RUNX1, DOCK10, HLA-DRB1, MAML2, GNB1, MAP4, GRK3, VOPP1, UBE2E2, ZSWIM6, UVRAG, DOCK2, CFLAR, FNBP1, CLASP2, AKAP9, QKI, ARHGAP15, FRMD4A, PAK1, CIITA, CYRIB, ANKRD44, PREX1, DST, ZFAND6, IQGAP1, FCHSD2, ASAP1, MBNL1, USP15, SPPL3, ITSN2, TAOK3, CELF2, B2M, VTI1A, CHD2, ELF1, TBC1D5, CERS6, ADAM28, LPP, MYO9B, CUX1, BACH1, ITGA4, TRAF3, DDX5, HLA-DPB1, CSF2RA, FAF1, MEF2A, CEP170, LCOR, GNAQ, PKN2, BMP2K, CDC42SE2, LRRK1, RAB7A, PICALM, PTPRJ, LYN, RABGAP1L, PLXNC1, LARP4B, SSH2, PARP14, BTBD9, ACTR3, PTEN

Column: 13062_2025_691_MOESM5_ESM.xlsx-CD4_T_cells-gene
Genes (2107): NBDY, ATP2A3, NBR1, TRAF3IP3, ZBTB7A, COG6, MT-ND3, NDUFS1, VAPB, MOSMO, LMBR1, XPC, XRCC6, DCTN4, CDC27, LETMD1, EPG5, MIDEAS, STK39, TPST2, BCL11B, UQCC1, DNAJC1, MAN1A2, WDFY1, BTLA, POLR2B, CDR2, MT-CO3, BCL2, NUP153, DHRSX, CASD1, EFL1, RTN3, NBAS, TAOK3, TRAK1, PHACTR4, INPP5F, TMEM87B, ANKRD36C, CSTPP1, ANTXR2, CD226, PSTPIP1, POU2F1, IPO9, MDN1, SMC4, FMNL1, NIPA1, CPQ, KLHL20, ARPC1B, IKZF3, CERK, ZNF611, PHF20, UBAP2, RAB28, ABHD18, HNRNPF, CDC42, ASB3, SUCO, IQSEC1, PSIP1, ROCK2, ZDHHC21, KDM3B, MCL1, CLINT1, ZBTB1, TMPO, PDHX, SPEF2, NFAT5, STK10, TAF3, SMURF1, PPP2CA, LBR, TMEM181, PICALM, MNAT1, ABCG1, JAK3, RASA2, PARP15, MARK4, MLLT10, NFATC2, USP12, WDR44, RYK, GOLPH3, ICE2, MT-CO1, HM13, MLLT3, TTC33, AAGAB, EIF2S2, MT-ATP6, THEM4, ANKH, NOTCH2, NOP58, EIF4E3, CD53, RNF149, ETFA, TRMT11, IL27RA, WDPCP, EPB41, LRBA, OTULIN, MAP3K1, OLA1, ABHD12, ABL2, SNX1, KLHL22, BRWD3, ATG2B, VPS26A, CLYBL, TCF7, PPP2R5C, LINS1, EIF2AK2, SETDB2, TNRC6A, UPF3B, TSPAN5, PHKB, HDAC8, ZYG11B, GRB2, LIMS1, UBE2B, DGKA, SLF1, MYH11, UBAC2, ATE1, FBXO42, PARP8, TPM4, ERGIC1, FNIP1, WWOX, KIF1B, ATF7IP2, C6orf89, PATJ, OXSR1, ARHGEF2, ITPR1, BTAF1, APOLD1, UBQLN1, SECISBP2L, CHIC1, RAP1B, TFDP2, ZBTB38, TMEM168, CLASP1, GOLGA8B, KLF13, ZNF236, TSHZ2, SLC38A9, SEC11A, ZFPM1, TRERF1, DCP2, IK, EXOC6, IRF1, GPCPD1, GPATCH2, ATOSA, RASA1, RAB18, CD6, ATM, SNED1, GABPB1, ARL8B, EPC2, SFXN1, IPCEF1, NAA15, TFG, TBC1D1, PTGES3, PTBP2, P2RY8, ZNF280D, GIMAP7, UST, CKAP5, EFR3A, STAT3, NSD2, SAE1, CHM, PDSS2, TGS1, SIRPG, UIMC1, CAB39, TTBK2, NFYC, STK17B, TAPT1, TMEM260, SRBD1, FOXP1, EMC3, NUP43, FILIP1L, AGO2, HLA-B, EYA3, ARAP2, NSF, ZNF235, MBP, MAP4, SLC23A2, STX12, MYO1F, ANKUB1, NR1D2, TRIM14, NUP205, ARPC2, NUB1, G3BP2, GALM, TRAK2, EML2, UBXN2A, RASA3, AUTS2, AATF, FBXL17, MORF4L1, CHIC2, PCMT1, CEP43, ZNF565, PIK3IP1, FKBP5, TOGARAM1, RMND5A, TBL1X, POU2F2, PIK3R5, ANXA11, INO80D, MINDY2, STIMATE, ANKRD13A, OXR1, AKNA, IL7R, MINK1, ANKRD26, TRIM25, SLFN12L, MACROH2A1, BHLHE40, PDK3, ATP6V0A2, SIMC1, TMC8, MSL2, GOLGB1, ZMYND11, PARVB, FAAH2, PIK3C3, UGGT1, OXNAD1, FOXO1, FOXK1, ARSG, BTN3A1, WDR7, AP2A2, ZC3H6, TBC1D4, ZNF700, GAB2, MBTD1, SNX9, HIPK2, NR2C1, ZNF609, IFT80, LPGAT1, ZNF141, SYNE1, MALT1, CACUL1, ARMH4, SPPL2A, INVS, CERT1, NCOA2, PPP1R12B, BTBD7, IFI16, FARS2, TMOD3, TIAM1, VPS13A, USF3, ANKRD36, CLIP1, MAX, PSME4, ACAP1, TC2N, TSC22D3, SOAT1, PIK3CA, SLC25A26, RBBP6, IARS1, FMNL3, ZNF718, TMSB4X, PARG, SEL1L3, DECR1, PLXNC1, CARHSP1, GMDS, PIGN, EEIG1, ITK, MAP3K2, ZNF529, NDUFAF6, SLFN5, TMEM131L, CORO1A, SEPTIN6, STXBP5, DDX10, CREM, DGKD, THOC1, RAD21, PDE4B, FBXW7, LNPEP, RNF34, TBC1D5, MGAT4A, FRS2, ZNF721, USP32, CAPN7, CTNNB1, AHCYL2, GNPTAB, POLR2A, CAMKMT, LITAF, FYCO1, NT5DC1, MTOR, CORO2A, RNF38, NIPAL3, PACSIN2, HNRNPLL, PPP2R5E, RRP1B, CD5, OSBP, RALGAPA2, DHX8, PDE7A, MMP24, EAPP, HECA, DLGAP4, FBXO28, PIGL, MTDH, WDR73, GNB1, PCNX4, TRIM22, DTNB, BTN3A2, ADD3, SKIL, AEBP2, FOXN2, LPCAT3, OSBPL8, RFX3, KLHL5, TRIM56, TGFBR2, ZNF267, PRKCQ, CCPG1, WASHC3, LCP2, MDFIC, PARP4, ITGA6, SIDT1, NFKB1, CPEB3, KAT2B, SYTL3, ATP6V1C1, COG5, RB1CC1, YAF2, PPP1R21, PAG1, DAP3, TSG101, SNX29, PIK3C2A, TNFRSF1B, SLAMF1, TTC39C, IQCB1, TRAF3, MRPS28, UBE2G1, RAP1GDS1, RNF145, BABAM2, ST3GAL2, MYO9B, ANAPC7, FOXJ3, UBA6, YEATS2, WDR26, SAMHD1, TAF2, SEPTIN9, SMURF2, RUFY3, MCF2L2, ACSL4, KDM4C, SENP5, SNTB1, SZT2, NLK, TNFAIP3, HIPK1, ZNF708, CCNH, PSEN1, BRD2, CAPZA2, CYFIP2, ASCC3, NVL, HADHB, GOLM2, SLC6A6, MPZL3, LAPTM5, ARHGAP25, KCMF1, UTRN, ANO6, EIF3H, UXS1, ITFG1, ADCY3, TMEM161B, ITM2B, SFI1, YES1, GLIPR1, SUCLA2, ZAP70, TFB1M, PTEN, BCL2L13, SLIRP, XPO6, VTA1, STRN, BIRC3, TMEM117, GRAMD1A, DYRK1A, RUNX1, DAZAP2, RNASET2, PCED1B, AKAP7, VRK2, NME7, CCNY, NR3C2, CAMK2D, ZFP36L1, NUP58, ANP32B, WDR59, MICU1, USP15, STX17, PRORP, SMC5, TRIM26, ZNF654, DDX3X, CMTM7, A2M, CLNS1A, LCP1, DNAJB14, NIN, LCOR, SEPTIN7, MAST2, CDC37, ANKRD44, SRP54, IL3RA, CEP120, AGTPBP1, RUNX3, GSDMB, MEF2A, KPNA3, CEP192, KLF6, CEP63, EMB, RARS1, SIN3A, MICAL2, EEA1, E2F3, RUNX2, TRAF1, ADAM19, TBC1D10C, RPS6KB1, DOCK11, NFKBIZ, SEC62, IBTK, SKI, XPO1, CGGBP1, C9orf85, SYNE2, SLC10A7, STAT1, CCND3, DOCK2, ARL6IP5, LEPROTL1, DYNC2I1, MYO1D, PRKCA, SH3GLB1, SFMBT1, PLEKHM3, MAP4K3, STIM1, SUPT3H, PURA, TMEM65, KTN1, SEC23A, MCUB, ITGB2, KLHDC4, MAN1C1, TXNDC15, BTG1, DEF6, LCK, ADAM10, NAA50, CASP8AP2, SEC23B, TGFB1, ZC3H7B, USP36, CKLF, SHOC2, XXYLT1, SNX27, SOS2, CYRIB, IKZF1, MAP3K4, AHR, PEX14, DIAPH2, ABHD3, NR3C1, MAPK8, CPLANE1, RB1, EXOC6B, PTAR1, ZBTB44, NUBPL, ADA2, RAB3GAP1, VEZT, ATP8B2, ELK3, CCDC18, MPP7, RAB6A, LMBRD1, RAB1A, EIF5, UHRF2, CD44, IPO7, KSR1, SIPA1L3, ZNF81, HNRNPA2B1, TCEA1, URI1, PCSK7, SREBF2, CHCHD3, GPALPP1, RAPGEF6, SPPL3, C2CD3, SMC3, AKT3, TLN1, ARB2A, MBOAT1, COMMD1, MAPRE2, RCAN3, STAT4, CBR4, KDM2B, ZNF83, NCOA1, ATP9B, DUSP16, UBE2E1, VGLL4, SPECC1L, ZBTB35, QKI, MECP2, MAST4, CPD, SP110, RNGTT, CMSS1, MCPH1, ZNF33A, ARID4A, CAMK2G, XKR6, HABP4, MGA, NMT2, JMJD1C, LRRC8B, PELI1, ERCC6L2, G3BP1, LARS2, GPR155, PSMF1, SLC2A3, UBASH3B, WASF2, PKN2, GOLGA3, DOCK8, MED15, BICD1, UMAD1, GATAD2B, ZNF706, KIFAP3, CHURC1, ATG12, NUFIP2, TNRC18, KIAA1328, ANKRD13C, PARP9, PHTF2, DDX60, ZNFX1, SLC16A7, MPHOSPH9, CTSC, STK38, PTPN4, PUM3, RAP1A, OSTF1, KCTD20, TUT7, PIK3CB, SMAP1, SDCCAG8, MAP2K4, ERAP1, DIMT1, OSBPL9, RNASEH2B, ERI3, GCC2, FAM168A, PPP4R2, SUZ12, FYN, HIPK3, ECHDC2, CCDC141, PPM1B, GLUD1, SCAMP1, PPIP5K2, PLCL1, RAPGEF1, ZNF91, DCAF1, SSH1, SERINC5, HIVEP3, DOCK10, CDS2, RYBP, SEC14L1, CXCR4, TOP1, SMG6, VAV3, FYB1, DDB1, FAF2, SESN1, MAN2A1, CUL5, TTC39B, ERN1, ZNF407, ASH2L, GLCCI1, PRKAG2, HEG1, LMTK2, DDHD1, PPARD, CLEC16A, PITPNB, FAF1, UNC13D, SLAIN2, AKAP9, NUDT5, MAP3K5, CSPP1, ASAP1, ANKRD23, FHIT, KIAA0586, PTK2B, GNAQ, NAA35, MINDY3, PPP2R5A, TMF1, ZNF490, ZMYM2, HLA-C, GTF2B, SECISBP2, TSC22D2, RBL2, GLMN, ASCC1, PPME1, MAK, ELMO2, PPP1R16B, CEP250, ABCB7, AHNAK, HK1, LRRC8C, FNDC3B, JARID2, YME1L1, CDC16, NSMAF, HGSNAT, MCM9, PIK3R1, NAB1, GALK2, NAA16, CHFR, FGFR1OP2, MAP4K4, XYLT1, SMAD2, ABLIM1, CDC73, ZNF326, GOLGA8A, BTBD9, SIL1, SSBP2, NELL2, MRPL1, FBXO34, CDK8, RPS6KA3, PARN, CFDP1, VAPA, CARNMT1, SEMA4D, PPP1R2, AUH, TMC6, SLC38A1, EIPR1, MAP2K6, RIC1, LARP4B, ZNF644, NF2, CCDC88C, EHBP1, SCAF4, TRIM24, ITPR2, TRIP11, DIAPH1, GSE1, METTL15, CRADD, TPK1, RAB21, SNX25, ATP11A, IRF2, MAGED1, TIAM2, TULP4, MED13L, TANGO6, MTM1, ABCC4, MTF2, AHI1, CHST11, TMEM120B, VPS35L, MBD5, LRRC8D, LDAH, SGMS1, NOL10, USP3, PHACTR2, CLIP4, R3HDM1, RIF1, PJA2, PSMA5, KDM7A, EVL, SNX3, YARS1, ENTPD1, TSLIG1, IL12RB2, PARP11, RPAP2, SVIL, DENND4A, EZH2, SLC39A11, DCAF10, ANXA1, SMCHD1, ZHX2, NUP210, AMN1, PSMD1, ZNF544, INKA2, FASTKD2, ZNF346, AGO3, ZNHIT6, ZNF44, STAG1, TGOLN2, WSB1, ECE1, PTPN22, FOCAD, TP53BP1, PRKCH, SPN, IL10RA, KANSL1L, DDX24, LRSAM1, PHF12, INTS10, KRABD5, GNA12, ATG10, INO80, SSH2, ZFX, RIPOR2, AQR, PBXIP1, XPR1, ZNF652, CDC42EP3, GTF2A1, CNST, SAMD12, ZDHHC5, NEK7, NR2C2, ATF6B, ATP2C1, CCDC7, ARID1A, KPNB1, PPP2R2D, LYPLA1, TRIM44, CRTC3, ERO1A, ARHGEF7, HIP1, RNF213, AMBRA1, FAM107B, HDAC4, CMTM6, VPS50, LYST, OPRM1, WRN, SMYD3, NIBAN1, PCGF5, DNAJC13, RNF24, PTPN11, NABP1, TYW1B, PDE4D, SP140L, AAMDC, DENND1B, CAMK4, KMT2A, PPP3R1, PZP, TDRD3, KCNAB2, CDK5RAP2, RIPK1, SPIN1, VWA8, KBTBD2, SHLD1, PHF3, REST, ERCC5, HBS1L, PGGHG, KRAS, CDRT4, FXR1, ZNRF2, HMOX2, HLA-A, BMAL1, CYBA, BAZ2B, CDC14A, NSMCE2, KLRB1, PPP1CC, RPA3, PLGRKT, PRKCZ, ZNF655, ZNF780B, SUPT16H, CIRBP, SEC63, MCCC1, TRANK1, RAB8B, APOL6, LPIN1, ZNF710, MYH9, RICTOR, LRRFIP1, TMEM243, N4BP2L1, CHD7, NAPG, LEF1, SUCLG2, EIF5B, MXD4, HIVEP1, INTS4, LRIG1, VOPP1, MAP2K5, VPS37B, RAB11FIP1, CLOCK, TOX2, TLE4, NDUFAF2, WDR1, CEP85L, CSGALNACT2, DPYD, AFF1, ATF7IP, TMEM87A, ST6GALNAC3, FOXO3, ARFIP1, CPT1A, GALNT11, NCK1, UBL3, RCOR1, DNAJC9, NUP160, DDX50, CWF19L2, GNAI3, IDS, PDCD4, SLC30A7, TAP1, CCDC91, STAT5B, TNFAIP8, SPIDR, TACC1, EZR, RNF168, CCDC57, NGLY1, NCKAP1L, ARHGAP30, SRSF4, LRCH1, EIF3J, HIF1A, BTRC, RHOA, MICU2, CCND2, CNTRL, NCOA5, DCAKD, IRAK4, CYTH1, CYTIP, ZNF507, GGA1, BACH1, BRD10, ATP6V1H, CSTF3, SIK2, PRKAR2A, ADARB1, RNF13, DENR, SLC12A6, ZNF789, UBR2, ETV6, ESR2, ARPC1A, ELF2, ATP2B1, USP37, PTPRJ, DNMT3A, USP25, SPAG9, ZMYND8, CSNK1G1, CDC42SE2, ZMYM5, SURF4, IFNGR2, LIMD1, APBB1IP, SLMAP, RGS1, DISC1, MFHAS1, KDM6A, DOP1A, GPD1L, SKA2, DRG1, ATP13A3, VPS45, RBMS1, NAP1L1, CHD3, MRTFB, ALMS1, PPFIA1, TMEM71, PDZD8, PCMTD1, GPBP1L1, NFATC3, PSPC1, SFT2D2, PCBD2, DCAF6, R3HCC1L, TMX2, CHD1, BATF, RC3H2, SNX2, MSRA, WIPF1, TTC13, HMGB1, ERC1, GTPBP2, TRIM38, SOD2, CCM2, PIKFYVE, MED27, GBP5, ZXDC, RNF138, AHCTF1, ZBTB25, CENPC, MBD2, PLCL2, ARID5B, PMS1, TAX1BP1, TG, AGK, SCML4, CREBRF, HS2ST1, TNRC6C, TM2D1, FBXL20, CBFA2T2, MSH3, SBNO1, RANBP10, TET2, SETD3, KIAA0825, SLC25A25, TOX, GPHN, CHMP3, ELOVL5, MYO9A, RAB27A, KPNA6, ULK4, SCAI, PBX4, MEGF9, WWP1, ZBTB20, CD2, MR1, MAD1L1, ERAP2, MBNL1, MTMR9, CDYL2, TANK, RAB7A, UBE2R2, TRIOBP, SNX14, PHIP, SPATA13, UBXN7, GPRIN3, CREB3L2, ABCC1, TNPO1, RPS6KA2, SOS1, KDM3A, TRIM13, THADA, XPNPEP1, RUVBL1, MBNL2, COPB1, GPD2, MIGA1, TBXAS1, IL6R, ETNK1, CEBPZOS, STAM, DIP2B, FAR2, CASP8, SAMSN1, CYSLTR1, STAMBP, SEC31A, DENND1A, QTMAN, CREB1, CHD2, ACAP2, CUX1, IL6ST, PTPRM, PREX1, CWC27, SLC39A8, BTF3L4, PDE8A, HSPA4, WDR45B, AP3S2, STXBP4, LIMK2, RAPGEF2, NUCKS1, FLI1, ABHD2, EML4, SP140, TGFBR3, PRKD2, XRRA1, RTN4, TOR1AIP1, OPTN, CAPRIN2, PPP1CB, SMAP2, MYL12A, STK17A, EDEM1, ZC3HAV1, YWHAZ, HERPUD2, NAPA, TMCO4, SCLT1, ATF6, SLK, PPIL4, PILRB, BAZ1B, CNOT2, ZBTB40, NUP50, GSK3B, CSNK1G3, PTPN7, SEC24B, CD247, TNFRSF25, BICRAL, TNIK, EPHA4, PMM2, CHD4, DNAJC3, MFSD6, PPM1G, EXOC2, ANKS1A, BORCS5, CYP20A1, ARHGEF6, MOB4, PRH1, ARNT, JAK2, LEMD3, RBM27, FUT8, ZDHHC20, PCCA, ZNF451, RETREG1, LRRFIP2, UBA2, FAM13B, HYCC2, ACACA, PHF21A, PARP14, DOK6, IDH2, PHF8, POC1B, ELF1, PPP3CC, STAU2, CCDC66, TXLNG, SUN2, GBF1, MSI2, ERBIN, RLF, ZFP36L2, UQCC5, BBS9, ARHGAP31, IREB2, KLHL28, PPP3CB, GARRE1, RABGAP1L, SLC25A13, GNG2, GDAP2, S100PBP, REPS1, ETS1, CCSER2, SPTLC2, ECPAS, ATXN1, WASHC4, PKD2, KIF2A, EPS15, TFRC, ITGAL, TNFRSF10A, INPP4A, SNTB2, TAFA1, VTI1A, TRPS1, LASP1, TET3, PREPL, VPS54, ZNF506, STRN3, TENT4A, CFLAR, ACYP2, OGDH, ARHGAP12, PTP4A2, ZMYM4, GFPT1, TBCD, ZNF862, DLG1, CD58, STX8, RASGRF2, CLEC2D, MTMR1, ATP11C, TM9SF2, MAP3K14, SRGAP2, ZRANB3, HIBCH, NCOA7, PWWP2A, HECTD1, SBF2, TFCP2, TXK, SPAST, SIPA1L1, CD84, FCMR, FRY, MTFR1, HERC3, ITFG2, MLXIP, MARF1, PITPNC1, LPXN, ST3GAL1, NLRC5, NLRP1, CDKAL1, TNKS, RFFL, PBX3, SUSD6, ZNF438, DGKH, SLC4A7, ANKMY1, CALM1, MACO1, LSP1, ARK2N, PCNX2, LONP2, HERC4, ADCY7, SLA, CRYBG1, GALNT10, ANKRD10, UBAP1, ERICH1, ITPKB, MOB3A, KANTR, SLC60A2, MAF, CD47, ALG13, FGD3, ACVR1, SMIM8, AMMECR1, MARK2, STXBP3, ECHDC1, BLCAP, PPP1R10, SPOP, BTBD10, PI4KA, TMEM106B, BACH2, CEPT1, RNF19A, GMFG, FAM91A1, XAF1, ANK3, FAR1, FAM78A, ELP4, SHLD2, RGS10, XIAP, ST6GAL1, FOXN3, RIC8B, ABTB3, ZNF586, ST8SIA4, SERINC3, C1GALT1, MMP24OS, FBXW4, ZNF394, SH3PXD2A, NDEL1, PABPC1, MKLN1, TMEM164, SUFU, PDS5B, ATG5, GALNT7, ADK, NCOA3, MED14, TPM3, NNT, TXNDC11, JAZF1, ARIH1, RFC1, FAM111A, FAM177A1, SARAF, ANAPC10, MICAL3, BMERB1, RFTN1, KPNA5, CNOT6L, ZC3H8, GALNT1, ZNF33B, ARHGAP26, PCNX1, CRLF3, TENM1, RPRD2, SMARCA2, HOOK3, HLA-E, NDUFS4, ZNF146, FCHSD2, ATP11B, RSU1, NLRC3, SORL1, COMMD10, HDAC1, PSMD14, CUL2, ABL1, SCAPER, ANKAR, HPCAL1, SPOCK2, INTS6, MAML2, DTNBP1, RHOH, WTAP, GLE1, ENOSF1, PPA2, SERGEF, MX2, BAZ1A, NRF1, SH3BGRL, ZNF292, CARD8, IL4R, RPS6KC1, GATAD2A, CORO7, RESF1, TACC3, CAMK1D, ARHGEF3, MT-ND1, PRKX, GLS, CERS4, OXCT1, ATP8A1, CBFB, KLHDC10, STIM2, EPSTI1, PSMA6, TMCC1, SPDYE2, ATG7, PRKACB, TENT4B, EIF3E, KIF5B, GPATCH2L, MARCHF3, BTBD1, XPO4, SP4, CASK, MGMT, KPNA4, RSRC1, PRKCB, USP48, LPP, CAMTA1, MAPKAP1, SLC9A8, LUZP1, GLB1, ABR, REV3L, PTPN1, ZC3H12D, INPP5D, NOL8, SND1, CDK19, PML, TBC1D14, ATR, SIGIRR, EIF3A, JAK1, RAP1GAP2, TLK1, HEATR1, NT5C2, ZCCHC7, RSBN1, C11orf65, CTCF, AOAH, CAND1, CDK6, NT5C3A, TMEM123, TBK1, DNAJC5, NFATC1, TAF1, RIGI, MACF1, RASSF3, UBE2W, IDE, C2CD5, SESN3, CEP128, TMEM41B, RALY, PTPRC, ERO1B, CMTM8, CLASP2, EXT1, PYHIN1, TENT2, KIZ, MT-ND4, DIPK1A, SLC20A2, ABI1, DYM, TMTC2, MCTP2, CYLD, SQOR, ATF7, DDX5, GRK5, LTB, RTF1, PRKDC, CA5B, CD82, WNK1, RORA, SPTAN1, TNKS2, RNMT, ODF2L, ARHGAP15, SMG5, FAM222B, TCHP, ST3GAL3, MTMR3, PRIM2, RANBP2, SRGN, PREP, TBC1D31, UBE2H, GANC, CDYL, HUWE1, DNAJB6, REEP3, CCDC93, SIK3, ANGPT2, ZNF75D, AFG2A, YWHAQ, MT-ND6, EED, ME2, CCDC6, NSL1, ANKIB1, IFNAR2, ITGA4, CLEC2B, CAPN2, SIRAL2, METTL16, HELB, TCF20, VMP1, SYTL2, RFX7, NEDD9, ZMYM6, RBBP4, TRAPPC9, ATP8B1, RABGEF1, RHEB, BCL2L1, ARHGAP10, N4BP1, IQGAP2, ELMO1, NPAT, RNF4, ASXL1, SMAD3, ANKRD28, SP100, STAMBPL1, BICDL1, PHF14, DNAAF9, EVA1C, GRAP2, TMEM63A, RREB1, IMMP2L, SMG7, SEC22A, ARHGAP17, SH3KBP1, CCDC32, TNIP1, RMDN1, NFX1, APPL1, SP3, SEPTIN11, BMPR1A, ITGB1, PACS1, MIS18BP1, DCLRE1C, CAP1, XPO7, TARS3, DNHD1, SHPRH, NOL4L, NFE2L3, CRACR2A, NFATC2IP, PPP1R7, ATAD1, TTF1, MGAT5, ILKAP, DEPDC5, SLC52A1, LRPPRC, FIG4, PLAC8, DYNC1H1, WIPF2, CDC37L1, YLPM1, MTAP, KDM5B, YTHDF3, MED23, NPC1, KLF3, ESCO1, STX18, LY75, SGCE, NCALD, VCP, DMXL1, ST8SIA1, LPIN2, TERF2IP, IVNS1ABP, SCYL2, SPATA1, TSPAN14, ORAI2, PTPN9, UVRAG, BBX, TTC7A, MEF2D, SCFD1, EPC1, VAV1, RANBP9, SUMF1, ZSWIM6, SRGAP3, PIP4K2A, UBE4B, CMC1, RNF125, BTD, HDAC7, TRAF5, CD96, HBP1, TOM1L2, HIVEP2, SYNJ1, SCFD2, TXNIP, TVP23C, DGKZ, EMSY, SAMD3, NEK1, SRSF7, MTR, N4BP2, SLF2, CCNL2, HP1BP3, PPP2R3C, CSGALNACT1, TMEM14B, HMBOX1, RHBDD1, PSMA1, ERP44, APC, TAPBP, AGPS, TMED5, SLC30A6, ATP2B4, ARHGAP45, AKAP13, SEL1L, KIF13B, SERP1, ADSS2, RAD54L2, MAPK14, GALNT2, ZNF827, SMC1A, CD4, TBC1D2B, LATS1, DOCK9, UGP2, SLC39A10, TPD52, RBL1, ACTR3, ZNF37A, COA1, MAP2K1, XRN1, ACBD3, MSN, BMPR2, SARM1, VPS8, CCDC186, NCK2, HLCS, DGLUCY, EDARADD, ZFAND6, DROSHA, PAM, SHISAL2A, RALGAPA1, LCLAT1, BANP, BCAS3, IL17RA, ARHGEF12, THEMIS, SRSF10, STK24, ZFYVE28, ZFP14, LMF1, SKAP1, EIF4G3, CELF2, CHD9, WDR37, FAM117A, CTDSPL2, ATXN7L1, DCAF7, ORC2, INSYN2B, SDHA, AFTPH, KIAA0232, PDE7B, ZNF75A, SNRK, RAD51B, CBL, PSMB9, ANAPC16, RERE, TMEM156, TRIM5, SLX4IP, CSDE1, TASP1, ZNF831, TMEM154, STAT5A, MEAK7, METTL21A, ATP10A, WDFY2, DPP4, PTBP3, ARL15, AKAP11, IL18R1, ISG20, AOPEP, TRAF2, REL, PCNT, GIT2, FIRRM, PTPN2, CARD11, EEIG2, FNBP1, MIB1, FNDC3A, ALG6, AFF4, PDE3B, SGK3, KHDC4, SCMH1, FAM120AOS, IQGAP1, NHLRC2, RAB11A, GNAS, CEMIP2, TPCN1, CEP290, HCLS1, TBC1D19, MAP3K3, HLA-F, RBPJ, DCAF5, BIN2, GNA13, TGFBR1, TBL1XR1, CBLB, FBXL5, ZC3H7A, ENSA, TTN, CD3G, ADGRE5, ABCD2, DNMT1, RCSD1, TASOR2, VIRMA, PPP2R2A, LDLRAD4, SRPK1, TMEM245, PTDSS1, GRAMD1B, OSBPL3, FBXO38, TUBGCP3, CMIP, SLC9A9, CDK17, ZNF431, RASAL3, PPP2R2B, FAM53B, TBCK, NDE1, PI4K2B, MVP, PIGB, WWP2, COTL1, AAK1, RALA, KPNA1, ANXA6, SEC13, PLEKHA2, TTC27, SLC25A12, PRP4K, MIA2, SFMBT2, RPP38, PPM1K, TMEM135, SLC7A6, ACVR2A, ARMH3, PDE5A, FAM117B, ESYT2, ARHGAP4, INPP4B, MORC3, NDUFV2, NSUN6, ARL4C, ARPC3, MTERF4, ZNF518A, MAP4K5, PSMG4, DNAJC15, PTPRE, DENND2D, IL10RB, PIK3CD, RABL6, DDX60L, ATXN2, RPS6KA5, MCOLN2, STRADB, CTSS, MRTFA, SUB1, KAT6B, SLC35A3, DENND4C, ARHGDIB, CD2AP, CAST, GBP2, YWHAB, ORC5, KLF12, RASGRP1, UTP20, ZEB1, LBH, SAMD9L, B4GALT5, C19orf25, ITSN2, SH2D3C, B2M, PPP3CA, CDC123, TAB2, TM9SF3, SLCO3A1, MCU, ACTN4, ZNF800, NPTN

Column: 13062_2025_691_MOESM5_ESM.xlsx-B_cells-gene
Genes (80): MBP, VTI1A, ANKRD44, ABI1, PTPRC, EIF4G3, MBNL1, VRK2, WDFY4, BANK1, RIPOR2, PPP1R16B, MARCHF1, SSH2, TAOK3, ETV6, IKZF1, INPP5D, SPIDR, CHST11, CDC42SE2, SNX29, ELF1, STRBP, MED13L, CD74, ATP8B1, SETBP1, PCNX1, STK17B, DOCK2, RERE, AUTS2, NCOA3, CIITA, AKAP13, JAZF1, TRAPPC9, UBE2E2, ARB2A, AFF3, DOCK8, TCF4, ELMO1, TGFBR2, PRKCB, IMMP2L, SP100, ARHGAP15, ITPR2, POU2F2, ZBTB20, DOCK10, USP15, MACF1, RAPGEF1, FLI1, ZEB2, NFAT5, RNF213, CARD11, SH3KBP1, LYN, TBC1D5, MEF2A, UTRN, ARHGAP24, SLC38A1, EBF1, PLCG2, MBD5, UVRAG, EML4, RALGPS2, FCHSD2, RABGAP1L, MEF2C, FNBP1, CYRIB, VOPP1
